Gene lists read by software from the paper's tables and supplementary files (Rummagene). Names were converted to human gene symbols, whatever the organism studied; row order is not kept.

Genes (9): C12orf57 C7 C2 C6 C9 C4A C3 SUPT20H C5
Column: SC-015-D4SC01515K-s001.pdf-7-N1

Paper: PMC11290415
